Paper: PMC7649975 (part 1 of 4)
Source: Rummagene, which extracts columns of genes from supplementary tables. Genes are given as human symbols even where the study used another organism, and not in the table's order.

Column: mmc6.xlsx-CD4_T_cells-Unnamed_0
Caption: Table E5
Genes (371): ACAP1, ACTB, ACTR2, ALOX5AP, ANXA1, AP1S2, AP2S1, ARF6, ARHGAP15, ARPC2, ARPC3, ARPC4, ARPC5, ATP1A1, ATP5F1E, ATP5ME, ATP5MF, ATP5MJ, ATP6V0B, ATP6V1F, BAX, BCL11B, BIN1, BLOC1S1, BRK1, BST2, BTF3, BTG2, C12orf57, CALM2, CAMK4, CAPZA1, CAST, CCL5, CCNL1, CCR7, CD2, CD247, CD27, CD37, CD3D, CD3E, CD3G, CD44, CD48, CD63, CD69, CD74, CD99, CDC42, CFL1, CKLF, CLEC2D, CLIC1, CMC1, CMPK1, COPS9, COTL1, COX6A1, COX6B1, COX7C, COX8A, CST3, CST7, CTSD, CTSS, CTSW, CXCR4, CYBA, CYCS, CYRIB, DAZAP2, DBI, DDX17, DDX3X, DUSP1, DYNLL1, EEF1A1, EEF1B2, EEF2, EIF2S3, EIF3E, EIF3H, EIF3L, EIF4A2, EIF4B, EIF4G2, ELOB, ETS1, EVL, FCER1G, FKBP1A, FLT3LG, FOS, FTH1, FTL, FXYD5, FYB1, GAPDH, GIMAP1, GIMAP4, GIMAP7, GNG5, GNLY, GPR183, GSTP1, GUK1, GYPC, GZMA, GZMM, H2AZ1, H3-3A, H3-3B, HCST, HLA-DPA1, HLA-DPB1, HLA-DQB1, HLA-DRA, HLA-DRB1, HMGB1, HMGB2, HMGN2, HMGN3, HSP90AB1, HSP90B1, HSPA8, ID2, IER2, IFI16, IFITM1, IFITM2, IL32, IL7R, IQGAP1, IRF1, ITGB2, ITM2A, JTB, JUND, KLF6, KLRB1, KLRD1, LAMTOR1, LAMTOR4, LAMTOR5, LAT, LCK, LCP1, LDHB, LDLRAP1, LEF1, LEPROTL1, LGALS1, LRRFIP1, LSP1, LST1, LTB, LY6E, LYZ, MACROH2A1, MAL, MCL1, MCUB, METTL9, MNDA, MSN, MT-ATP6, MT-CO1, MT-CO2, MT-CO3, MT-ND1, MT-ND3, MT-ND4, MT-ND4L, MT-ND5, MT2A, MYL6, MYO1F, NAA38, NACA, NAP1L1, NCF1, NCOR2, NDFIP1, NDUFA1, NDUFB10, NDUFB7, NDUFC2, NDUFS6, NECAP2, NFKBIA, NKG7, NOP10, NOP53, NOSIP, NPC2, NPM1, NUCB2, OAZ1, OCIAD2, P4HB, PABPC1, PAPOLA, PDIA3, PET100, PFN1, PGAM1, PIK3IP1, PIM1, PLAC8, POLR2L, POMP, PPA1, PPP1CA, PRDX5, PRELID1, PRR13, PSAP, PSIP1, PSMB3, PSMB9, PTP4A2, PYCARD, RAC1, RACK1, RAP1B, RBM39, RCAN3, RCSD1, RGS10, RHOA, RHOH, RNF213, RPL10, RPL10A, RPL11, RPL12, RPL13, RPL13A, RPL14, RPL15, RPL17, RPL18, RPL18A, RPL19, RPL21, RPL22, RPL23A, RPL24, RPL26, RPL27, RPL27A, RPL28, RPL29, RPL3, RPL30, RPL31, RPL32, RPL34, RPL35, RPL35A, RPL36, RPL36A, RPL37, RPL38, RPL39, RPL4, RPL41, RPL5, RPL6, RPL7, RPL7A, RPL9, RPLP0, RPLP2, RPS10, RPS12, RPS13, RPS14, RPS15, RPS15A, RPS16, RPS17, RPS18, RPS19, RPS2, RPS20, RPS21, RPS23, RPS25, RPS26, RPS27, RPS27A, RPS28, RPS29, RPS3, RPS3A, RPS4X, RPS5, RPS6, RPS7, RPS8, RPS9, RPSA, RSL1D1, RTN4, S100A11, S100A4, S100A6, S100A8, S100A9, SARAF, SAT1, SCAND1, SDCBP, SEC61B, SEC61G, SELENOF, SELENOT, SEPTIN6, SERF2, SERPINB1, SF3B5, SFPQ, SH3BGRL, SH3BGRL3, SH3YL1, SLFN5, SNRPD2, SNX3, SPOCK2, SRGN, SRSF5, SRSF9, SSR2, SSR4, ST13, STMP1, SVIP, TAGLN2, TCF7, TKT, TLE5, TMBIM6, TMEM123, TOMM7, TPI1, TPM3, TPT1, TRAF3IP3, TRAPPC1, TRAT1, TSPO, TUBA1B, TUBB, TYMP, TYROBP, UBB, UBL5, UQCR10, UQCR11, UQCRB, UQCRQ, UXT, VAMP8, WDR83OS, XBP1, YWHAZ, ZEB2, ZFP36, ZFP36L1

Column: mmc6.xlsx-Macrophages_Mono-Unnamed_0
Caption: Table E5
Genes (541): AAK1, ACAP1, ACTB, ACTG1, ACTR2, ACTR3, AHNAK, AIF1, ALOX5AP, ANAPC16, ANKRD12, ANXA1, ANXA2, ANXA5, AP1S2, AP2S1, APLP2, ARGLU1, ARHGAP15, ARHGAP45, ARHGDIB, ARHGEF1, ARID4B, ARL4C, ARPC1B, ARPC4, ARPC5, ASAH1, ATM, ATP5F1A, ATP5F1D, ATP5F1E, ATP5MC2, ATP5ME, ATP5MF, ATP5MJ, ATP6V0B, ATP6V0E1, ATP6V1F, B2M, BIN1, BIN2, BLOC1S1, BLVRB, BRI3, BST2, BTF3, BTG1, BTG2, BUB3, C12orf57, C1QBP, C1orf162, C1orf56, C9orf78, CALM1, CALM2, CALR, CAP1, CAPZA1, CAPZA2, CARD16, CAST, CCDC12, CCL5, CCNL1, CCT3, CD14, CD2, CD247, CD27, CD36, CD37, CD3D, CD3E, CD3G, CD44, CD47, CD48, CD52, CD63, CD68, CD69, CD7, CD93, CD99, CDC42, CEBPB, CELF2, CFD, CFP, CIRBP, CKLF, CLEC2D, CLEC7A, CMPK1, CMTM6, CNBP, CNPY3, COTL1, COX5B, COX6B1, COX6C, COX7C, COX8A, CRIP1, CSF3R, CST3, CST7, CSTA, CTSD, CTSS, CTSW, CTSZ, CUTA, CXCL8, CXCR4, CYBA, CYBB, CYCS, DAD1, DAZAP2, DDX17, DDX24, DDX3X, DDX6, DUSP1, DUSP6, DYNLL1, EEF1A1, EEF1B2, EEF2, EFHD2, EGR1, EIF1, EIF3D, EIF3E, EIF3F, EIF3H, EIF3L, EIF4A2, EIF4B, EIF4G2, EIF5A, ELOB, EMP3, ENO1, ETS1, EVI2B, EVL, FBL, FCER1G, FCGRT, FCN1, FGL2, FGR, FKBP1A, FLNA, FOS, FOSB, FOXP1, FTH1, FTL, FUS, FYB1, GAPDH, GCA, GIMAP4, GIMAP7, GLIPR1, GLRX, GLUL, GMFG, GNAI2, GNG5, GNLY, GPX4, GRN, GSTP1, GTF3A, GYPC, GZMA, GZMM, H2AZ1, H3-3A, H3-3B, HINT1, HLA-A, HLA-B, HLA-C, HLA-DRA, HLA-DRB1, HLA-E, HLA-F, HMGB1, HMGB2, HMGN1, HNRNPA0, HNRNPA1, HNRNPA3, HNRNPDL, HNRNPH1, HNRNPU, HSBP1, HSD17B11, HSP90AB1, HSPA8, HSPB1, HSPE1, ID2, IER2, IFITM1, IKZF1, IL2RG, IL32, IL7R, IQGAP1, IRF1, ISCU, ISG20, ITGB2, JAK1, JAML, JUND, KCTD12, KLF4, KLF6, KLRB1, KRT10, LAMTOR1, LAMTOR4, LAPTM5, LAT, LCK, LCP1, LDHB, LEPROTL1, LGALS1, LGALS2, LIMD2, LITAF, LRRFIP1, LSP1, LST1, LTA4H, LTB, LY6E, LY96, LYN, LYZ, MACROH2A1, MAFB, MARCHF1, MBNL1, MCL1, MEAF6, MEF2C, METTL9, MICOS10, MNDA, MOB1A, MPEG1, MPHOSPH8, MS4A6A, MSN, MT-ATP6, MT-CO1, MT-CO2, MT-CO3, MT-ND1, MT-ND3, MT-ND4, MT-ND4L, MTPN, MYL12A, MYL6, MYO1F, N4BP2L2, NAA38, NACA, NAMPT, NCF1, NCOR2, NDUFA1, NDUFA11, NDUFA12, NDUFA2, NDUFA3, NDUFA5, NDUFB1, NDUFB10, NDUFB11, NDUFB7, NDUFS6, NEDD8, NFKBIA, NFKBIZ, NICOL1, NKG7, NOP10, NOP53, NOSIP, NPC2, NPM1, NUCB2, OAZ1, OCIAD2, OGFRL1, PA2G4, PARK7, PCBP1, PCNP, PCSK7, PEBP1, PET100, PFDN5, PGAM1, PGK1, PGLS, PIK3IP1, PKM, PLAAT4, PLEK, PNISR, PNN, POLR2L, POMP, PPDPF, PPIB, PPP2R5C, PPT1, PRDX2, PRELID1, PRKCB, PRMT2, PRR13, PSAP, PSIP1, PSMB3, PSME1, PTGES3, PTMA, PTP4A2, PTPN6, PTPRE, PYCARD, RAB31, RAC1, RAC2, RACK1, RAN, RAP1B, RBX1, RGS2, RHOA, RHOG, RHOH, RNASE6, RNF130, RNPS1, RPL10, RPL10A, RPL11, RPL12, RPL13, RPL13A, RPL14, RPL15, RPL17, RPL18, RPL18A, RPL19, RPL21, RPL22, RPL23A, RPL24, RPL26, RPL27, RPL27A, RPL29, RPL3, RPL30, RPL31, RPL32, RPL34, RPL35, RPL35A, RPL36, RPL36A, RPL36AL, RPL37, RPL37A, RPL38, RPL4, RPL41, RPL5, RPL6, RPL7, RPL7A, RPL8, RPL9, RPLP0, RPLP2, RPS10, RPS12, RPS13, RPS14, RPS15A, RPS16, RPS17, RPS18, RPS19, RPS2, RPS20, RPS21, RPS23, RPS25, RPS26, RPS27, RPS27A, RPS28, RPS29, RPS3, RPS3A, RPS4X, RPS5, RPS6, RPS7, RPS8, RPSA, RSL1D1, RSRP1, RTN3, RTN4, S100A10, S100A11, S100A12, S100A4, S100A6, S100A8, S100A9, S1PR4, SAMHD1, SARAF, SAT1, SCAND1, SDCBP, SEC11A, SEC61B, SEC61G, SEPTIN1, SEPTIN6, SEPTIN7, SERBP1, SERF2, SERP1, SERPINA1, SERPINB1, SFPQ, SGK1, SH3BGRL3, SKP1, SNRPB, SNRPD2, SNRPN, SOD1, SPCS2, SPI1, SRGN, SRP9, SRSF5, SRSF7, SSR2, ST13, STK17A, STK17B, STMP1, STXBP2, SUN2, SYF2, TAF7, TALDO1, TBC1D10C, TCEA1, TCF7, THRAP3, TIMP1, TKT, TLE4, TLE5, TMBIM4, TMBIM6, TMEM167A, TMEM219, TMEM258, TMSB10, TMSB4X, TNFAIP8, TNFSF13B, TOMM7, TPI1, TPM3, TPP1, TRA2B, TRAF3IP3, TSC22D3, TSPO, TSTD1, TUBA1A, TUBB, TXN, TXNIP, TYMP, TYROBP, UBB, UBE2D2, UBE2I, UBL5, UBXN1, UCP2, UQCR10, UQCR11, UQCRH, UQCRQ, UXT, VAMP2, VAMP8, VAPA, VCAN, VIM, VMP1, VSIR, YWHAB, YWHAQ, YWHAZ, ZEB2, ZFAND5, ZFP36, ZFP36L1, ZFP36L2, ZNF706

Column: mmc6.xlsx-CD8_T_cells-Unnamed_0
Caption: Table E5
Genes (202): AAK1, ACAP1, ACTB, ACTR2, ADGRE5, AIF1, AKAP13, ANP32B, AP1S2, AP2S1, APOBEC3G, ARHGEF1, ARL4C, ARPC5L, ATP5MJ, B2M, BIN2, BLOC1S1, BTG1, C12orf75, C1orf162, CALM1, CCDC12, CCL4, CCL5, CD2, CD247, CD27, CD37, CD3D, CD3E, CD3G, CD48, CD52, CD63, CD69, CD7, CD74, CD8A, CD99, CFLAR, CHST12, CIRBP, CLEC2B, CLEC2D, CLIC1, CMC1, CORO1A, COTL1, CRIP1, CST7, CTSC, CTSD, CTSS, CTSW, CXCR4, CYBA, CYCS, DDX24, DDX6, DOK2, DUSP2, DYNLL1, EIF4A1, ETS1, EVI2B, EVL, FCER1G, FKBP11, FKBP1A, FNBP1, FOS, FTH1, FTL, FYN, GIMAP4, GNLY, GUK1, GZMA, GZMK, GZMM, H2AZ1, H3-3A, HCST, HLA-A, HLA-B, HLA-C, HLA-DPB1, HLA-DRA, HLA-E, HLA-F, HMGB2, HOPX, ID2, IFITM1, IFITM2, IL10RA, IL16, IL2RB, IL2RG, IL32, IL7R, IMP3, IRF1, ITGB2, ITM2A, JUN, JUNB, KLRB1, KLRD1, KLRG1, LAMTOR4, LAPTM5, LAT, LCK, LDHB, LGALS1, LITAF, LST1, LTB, LY6E, LYAR, LYZ, MACROH2A1, MATK, MBP, MCL1, MEAF6, MT-CYB, MT-ND2, MT-ND5, MT2A, MYL12A, MYO1F, NACA, NAP1L1, NCF1, NCOR2, NDUFB1, NDUFB7, NFKBIA, NKG7, NPC2, PAXX, PCSK7, PDCD4, PFN1, PGAM1, PGK1, PIP4K2A, PLAAT4, PPDPF, PPP1R18, PPP2R5C, PRF1, PRKCH, PSAP, PSMB9, PSME1, PTPRC, PYHIN1, RAC1, RAC2, RCSD1, RGS10, RHOA, RHOF, RNASET2, RNF213, RORA, RPL36AL, RPS13, S100A11, S100A6, S100A8, S100A9, SAMD3, SAT1, SDCBP, SEPTIN7, SH2D1A, SIGIRR, SLC25A5, SPOCK2, SRGN, SRSF7, STK17A, SYNE2, TERF2IP, TKT, TMED2, TMSB10, TSC22D3, TSPO, TUBA1B, TUBB, TYROBP, VAMP2, VIM, WIPF1, ZFP36L1, ZFP36L2

Column: mmc6.xlsx-NK_cells-Unnamed_0
Caption: Table E5
Genes (489): AAK1, ABHD17A, ABI3, AIF1, AKAP13, AKNA, AKR1C3, ANAPC11, ANP32B, ANXA11, ANXA6, AP1S2, AP2M1, APMAP, APOBEC3C, APOBEC3G, ARF1, ARF6, ARHGAP30, ARHGDIB, ARHGEF1, ARID4B, ARL4C, ARL6IP1, ARL6IP5, ARLN, ARPC2, ARPC4, ARPC5L, ATM, ATP5MC3, ATP6V1F, B2M, BANF1, BAX, BBLN, BIN2, BRK1, BSG, BTF3, BTG2, BTN3A2, BZW1, C11orf58, C12orf75, C1orf162, C1orf21, C1orf56, C9orf78, CALM1, CALR, CAPZB, CARD16, CAST, CCDC12, CCDC85B, CCL4, CCL5, CCND3, CCNI, CD160, CD164, CD2, CD247, CD27, CD300A, CD3D, CD3E, CD3G, CD44, CD47, CD52, CD53, CD63, CD7, CD74, CD99, CDC42, CDC42SE1, CDC42SE2, CDK2AP2, CDKN2D, CEP78, CFL1, CFLAR, CHMP4A, CHST12, CHST2, CIB1, CIRBP, CLEC2B, CLIC1, CLIC3, CMC1, COPE, CORO1A, COTL1, COX6A1, CST7, CTSC, CTSS, CTSW, CX3CR1, CXCR4, CXXC5, CYBA, CYCS, CYRIB, DAZAP2, DBI, DDIT4, DDX46, DDX5, DDX6, DEK, DENND2D, DHRS7, DNAJB6, DOK2, DRAP1, DSTN, DUSP1, DUSP2, DYNLL1, EEF1A1, EEF1B2, EEF2, EFHD2, EIF2S3, EIF3E, EIF3G, EIF3H, EIF3L, EMP3, ERP29, ETS1, EVI2B, EVL, FCER1G, FCGR3A, FCRL6, FGFBP2, FGR, FKBP11, FKBP1A, FLNA, FMNL1, FNBP1, FOS, FTH1, FTL, FUS, FYN, GHITM, GIMAP7, GNG2, GNLY, GPR65, GPSM3, GSTP1, GUK1, GZMA, GZMB, GZMH, GZMM, H3-3B, HCST, HINT1, HLA-A, HLA-B, HLA-C, HLA-DPB1, HLA-DRA, HLA-DRB1, HLA-E, HLA-F, HMGB2, HMGN3, HMOX2, HNRNPA0, HNRNPDL, HOPX, HSP90AB1, HSPA5, ID2, IFI16, IFITM1, IFITM2, IGFBP7, IKZF1, IL2RB, IL2RG, IL32, IL7R, IRF1, ISG15, ITGB2, JAK1, JTB, KLF6, KLRB1, KLRD1, KLRF1, KLRG1, KMT2E, KRT10, LAPTM5, LAT, LCK, LDHB, LGALS1, LIMD2, LITAF, LMAN2, LSP1, LST1, LTB, LY6E, LYAR, LYZ, MACROH2A1, MAF1, MATK, MBP, MCL1, MEAF6, MIEN1, MRPS6, MSN, MT-ND1, MT-ND2, MT-ND3, MT2A, MYDGF, MYL12A, MYL12B, MYL6, MYO1F, MYO1G, MYOM2, NACA, NAP1L1, NCF1, NCOR1, NCOR2, NCR3, NDUFA12, NDUFB2, NDUFB7, NFATC3, NFKBIA, NHERF1, NKG7, NOP53, NOSIP, NPC2, NPM1, OSTF1, P4HB, PA2G4, PABPC1, PAIP2, PARK7, PAXX, PCSK7, PDIA3, PDLIM2, PFDN5, PFN1, PIP4K2A, PKM, PLAAT4, PLAC8, PLEK, POLR2L, POLR3GL, PPDPF, PPIA, PPIB, PPP1CA, PPP1R18, PPP2R5C, PRDX2, PRDX5, PRELID1, PRF1, PRKAR1A, PRKCH, PRMT2, PRPF38B, PRSS23, PSAP, PSMA1, PSMA7, PSMB1, PSMB10, PSMB6, PSMB8, PSMB9, PSME1, PSME2, PTGDR, PTGER2, PTPN2, PTPN4, PTPRC, PYHIN1, PYURF, RABAC1, RAC2, RACK1, RALY, RAP1B, RASSF5, RBM39, RCSD1, RGS10, RHOC, RHOF, RNASET2, RNF213, RNF7, RNPS1, RPL10, RPL10A, RPL11, RPL12, RPL13, RPL13A, RPL17, RPL18, RPL18A, RPL19, RPL21, RPL22, RPL23, RPL24, RPL26, RPL27, RPL27A, RPL28, RPL29, RPL3, RPL30, RPL31, RPL32, RPL34, RPL35, RPL35A, RPL36, RPL36A, RPL37, RPL37A, RPL38, RPL39, RPL4, RPL41, RPL5, RPL7, RPL8, RPL9, RPLP0, RPLP1, RPLP2, RPS10, RPS12, RPS13, RPS14, RPS15, RPS15A, RPS16, RPS17, RPS18, RPS19, RPS2, RPS20, RPS21, RPS23, RPS24, RPS25, RPS27, RPS27A, RPS28, RPS29, RPS3, RPS3A, RPS4X, RPS5, RPS6, RPS8, RPS9, RPSA, RSL1D1, RSRP1, RUNX3, S100A11, S100A6, S100A8, S100A9, S1PR5, SAMD3, SAP18, SAT1, SCAND1, SCP2, SDCBP, SELENOK, SELENOT, SELL, SEPTIN1, SEPTIN7, SERF2, SF3B2, SH3BGRL, SH3BGRL3, SH3KBP1, SIGIRR, SKAP1, SLC25A6, SNRPB, SNRPB2, SPCS2, SPN, SPON2, SRP14, SRRM2, SRSF9, SSR2, STARD3NL, STK10, STK17A, STK17B, STUB1, SUMO1, SUN2, SYF2, SYNE2, SYTL1, TAOK3, TAP1, TBC1D10C, TBCB, TBX21, TCF25, TERF2IP, TES, TGFB1, TKT, TLE5, TMED2, TMED9, TMEM123, TMEM160, TMEM50A, TMEM59, TMSB4X, TPI1, TPM3, TPST2, TPT1, TRAF3IP3, TRAPPC1, TSC22D3, TSC22D4, TSPO, TSTD1, TTC38, TXK, TXNIP, TYROBP, UBA52, UBB, UBC, UBE2F, UBE2I, UBE2L3, UCP2, UFC1, UXT, VAMP2, VASP, VIM, WDR83OS, WIPF1, XBP1, XCL2, YPEL3, ZAP70, ZEB2

Column: mmc6.xlsx-B_cells-Unnamed_0
Caption: Table E5
Genes (355): AAK1, ABRACL, ACTB, ACTG1, ACTR2, ADAM28, ANAPC16, ANKRD44, ANP32B, ANXA1, AP2S1, ARHGAP30, ARHGDIA, ARPC3, ARPC4, ARPC5, ATP5F1E, ATP5ME, ATP5MG, ATP5MJ, ATP5MK, ATP5PD, ATP6V1G1, B2M, BANK1, BCL11A, BCL7A, BIN2, BIRC3, BLK, BLOC1S2, BTG1, C19orf53, CALHM6, CALM1, CALM2, CALM3, CAP1, CCDC85B, CCL5, CCND3, CCR7, CD2, CD22, CD24, CD247, CD27, CD37, CD3D, CD3E, CD3G, CD40, CD44, CD52, CD53, CD63, CD69, CD7, CD74, CD79A, CD79B, CD99, CDC42, CDC42SE2, CDK13, CELF2, CFL1, CHCHD10, CIAO2A, CIRBP, CLEC2D, COTL1, COX7B, COX8A, CRIP1, CSTB, CTSD, CTSS, CTSW, CUTA, CXCR4, CXXC5, CYB561A3, DAZAP2, DCK, DRAM2, DUSP1, DYNLL1, EDF1, EEF2, EIF3G, ELOB, EMP3, ENO1, EVI2B, EZR, FAU, FCER1G, FCER2, FCMR, FCRLA, FKBP1A, FOS, FOXP1, FTH1, FTL, FYB1, GAPDH, GIMAP4, GIMAP7, GLRX, GMFG, GNG7, GRB2, GSTK1, GSTP1, GUK1, GYPC, GZMA, GZMM, H2AZ1, H2AZ2, HCST, HERPUD1, HLA-A, HLA-C, HLA-DMA, HLA-DMB, HLA-DOB, HLA-DPA1, HLA-DPB1, HLA-DQA1, HLA-DQA2, HLA-DQB1, HLA-DRA, HLA-DRB1, HLA-DRB5, HMGB2, HSP90AA1, HSPA8, HVCN1, ID2, IER2, IFI16, IFITM1, IFITM2, IL32, IL4R, IL7R, IRF8, ISCU, ISG20, ITGB2, ITM2B, JAK1, JCHAIN, JUN, KLF6, KLRB1, LAMTOR4, LAPTM5, LAT, LAT2, LBH, LCK, LCP1, LDHA, LDHB, LEPROTL1, LGALS1, LIMD2, LITAF, LRRFIP1, LSM10, LST1, LTA4H, LTB, LY86, LYZ, MACROH2A1, MARCHF1, MARCKSL1, MBD4, MBNL1, MCL1, MEF2C, METTL9, MICOS10, MS4A1, MSN, MT2A, MYL12A, MYL12B, MYL6, MYO1F, NCF1, NCOR2, NDUFA11, NDUFA3, NDUFB1, NDUFB2, NDUFB7, NDUFS5, NDUFS6, NFKBIA, NIBAN3, NKG7, NOP53, NOSIP, NSD3, ORAI2, P2RX5, PA2G4, PARP1, PCBP1, PDIA3, PDLIM1, PFN1, PGAM1, PGK1, PKM, PLAAT4, PLEKHF2, PLPP5, PNISR, PNRC1, POLR2L, POMP, POU2F2, PPM1K, PPP2R5C, PRDX2, PRKCB, PRMT2, PSAP, PTP4A2, PTPRC, RAB7A, RAC1, RACK1, RALGPS2, RAP1B, RBX1, RCSD1, REL, RGS10, RHOA, RHOH, RIPOR2, RNASE6, RNASEH2B, RNASET2, RNF213, RPL10A, RPL11, RPL12, RPL13, RPL13A, RPL15, RPL18, RPL18A, RPL22, RPL22L1, RPL23, RPL23A, RPL27, RPL29, RPL30, RPL35, RPL37, RPL8, RPLP2, RPS10, RPS11, RPS17, RPS19, RPS20, RPS21, RPS23, RPS27, RPS27L, RPS5, RPS8, RPSA, S100A10, S100A11, S100A4, S100A6, S100A8, S100A9, SAT1, SCAND1, SDCBP, SEC11A, SEC61B, SEC61G, SEC62, SEL1L3, SELENOF, SELENOH, SELL, SEPTIN9, SERF2, SH3BGRL3, SLC25A3, SMCHD1, SMIM14, SNX2, SNX3, SP100, SP110, SPIB, SRGN, STK17A, STX7, SUB1, SWAP70, SYPL1, TAGAP, TCL1A, TCOF1, TKT, TMA7, TMBIM6, TMEM154, TMEM243, TMEM258, TMSB4X, TNFAIP8, TNFRSF13C, TPD52, TPI1, TPM3, TPT1, TRIM38, TSC22D3, TSPAN13, TSPO, TSTD1, TUBA1B, TUBB, TXNIP, TYROBP, UQCR11, UQCRB, UQCRQ, VAMP8, VIM, VPREB3, VSIR, WIPF1, XBP1, YWHAB, ZCCHC7, ZFP36

Column: mmc6.xlsx-Myeloid_Erythroid-Unnamed_0
Caption: Table E5
Genes (471): ACADVL, ACAP1, ADISSP, AHSP, AKR1C3, ALKBH7, AMD1, ANAPC16, ANP32B, ANXA11, ANXA6, APEX1, ARF6, ARHGAP45, ARHGDIB, ARL2, ARPC1B, ARPC2, ARPC4, ATG3, ATM, ATOX1, ATP5F1A, ATP5F1B, ATP5IF1, ATP5MC1, ATP5MC3, ATP5ME, ATP5MF, ATP5PB, ATP5PF, ATP6V1F, ATP6V1G1, AZU1, B2M, BANF1, BEX3, BIN2, BLVRB, BNIP2, BRK1, BTG1, BTG2, BZW2, C19orf53, C1QBP, C1orf56, C9orf78, CACYBP, CALM1, CALM3, CALR, CAT, CBX3, CCL5, CCND3, CCNI, CCT2, CCT3, CCT4, CCT5, CCT6A, CCT8, CD2, CD247, CD27, CD37, CD3D, CD3E, CD3G, CD44, CD48, CD52, CD53, CD69, CD7, CD74, CDC42, CDC42SE1, CDK4, CHCHD2, CIRBP, CKS2, CLEC2D, CLIC1, CLTA, CMPK1, CNBP, COMT, CORO1A, COX5A, COX7A2, COX7B, COXFA4, CRIP1, CSTB, CTSD, CTSS, CTSW, CXCR4, CYBA, CYC1, CYRIB, DARS1, DBI, DDX17, DDX18, DDX5, DEK, DNMT1, DUSP1, DUT, DYNLL1, EBPL, ECH1, EEF1B2, EEF1D, EIF1, EIF2S3, EIF3A, EIF3G, EIF3H, EIF4A2, EIF4EBP1, EIF5A, EMP3, ENO1, ENY2, ERH, ESD, ETFA, ETFB, EVI2B, EVL, FAU, FCER1G, FKBP1A, FNBP1, FOS, FTL, FXYD5, FYB1, GABARAPL2, GADD45GIP1, GAPDH, GGCT, GIMAP4, GIMAP7, GMFG, GNG5, GPBP1, GPSM3, GSTK1, GSTO1, GSTP1, GYPC, GZMA, GZMM, H2AZ1, H2AZ2, H4C3, HBA1, HBB, HCLS1, HCST, HDAC2, HIGD2A, HINT1, HLA-A, HLA-B, HLA-C, HLA-DPB1, HLA-DRA, HLA-E, HMGA1, HMGB1, HMGB2, HMGN1, HMGN2, HNRNPA1, HNRNPAB, HNRNPF, HPRT1, HSBP1, HSP90AA1, HSP90AB1, HSP90B1, HSPB1, HSPD1, HSPE1, ICAM3, ID2, IDH2, IER2, IFITM1, IFITM2, IKZF1, IL2RG, IL32, IL7R, ILF2, IMPDH2, IRF1, IRF2BP2, ISCU, ISG20, ITGB2, JAK1, JUNB, KLF6, KLRB1, KMT2E, KRT10, LAGE3, LAPTM5, LARS1, LCK, LDHB, LEPROTL1, LIMD2, LITAF, LRRFIP1, LSM3, LSM4, LSM5, LSM7, LSP1, LTB, LY6E, LYL1, MACROH2A1, MAGOH, MCM7, MDH2, METAP2, METTL26, MGST1, MIF, MORF4L2, MPC2, MPO, MPST, MRPL11, MRPL12, MRPL20, MRPL23, MRPL51, MRPL57, MRPS34, MSN, MT-ATP6, MT-CO2, MT-CO3, MT-ND1, MT-ND2, MT-ND3, MT-ND4, MT-ND4L, MT-ND5, MYB, MYC, MYL12A, MYO1F, MZT2A, NAA38, NAP1L1, NASP, NCF1, NCOA4, NCOR2, NDUFA6, NDUFAB1, NDUFB6, NDUFC2, NDUFS5, NDUFS6, NDUFS7, NENF, NFKBIA, NKG7, NME1, NME4, NOP10, NOP53, NOSIP, NPM1, NUCB2, NUCKS1, NUCLEOLIN, NUDC, NUDT1, ODC1, P4HB, PA2G4, PABPC4, PAICS, PCLAF, PCNA, PCSK7, PDIA6, PEBP1, PFDN5, PFN1, PGLS, PHB1, PHB2, PHPT1, PLAAT4, PNRC1, POLD2, POLE3, PPA1, PPA2, PPDPF, PPIA, PPM1G, PPP2R5C, PRDX1, PRDX2, PRDX3, PRDX6, PRKDC, PRMT2, PRSS57, PSAP, PSMA2, PSMA4, PSMB2, PSMB3, PSMB7, PSMB9, PSME1, PTMA, PTPRC, RAC2, RAN, RANBP1, RBBP7, RBM17, RBM3, RBX1, RCSD1, REXO2, RIPOR2, RNASEH2C, RNASET2, RNF213, RPA3, RPL10, RPL11, RPL22L1, RPL23A, RPL30, RPL36AL, RPL7, RPL7A, RPLP0, RPS10, RPS15A, RPS16, RPS2, RPS24, RPS25, RPS27, RPS29, S100A10, S100A11, S100A4, S100A8, S100A9, SARAF, SDCBP, SEC61G, SELL, SEPTIN9, SERBP1, SERPINB1, SET, SF3B6, SFPQ, SH3BGRL3, SIVA1, SLBP, SLC25A3, SLC25A39, SLC25A5, SLIRP, SMC3, SMC4, SMDT1, SMS, SNRPB, SNRPC, SNRPD1, SNRPE, SNRPF, SNRPG, SPINT2, SPN, SRGN, SRI, SRP72, SRSF11, SRSF2, SRSF5, SRSF9, SSB, SSR2, SSU72, STK17A, STK17B, STK4, STMN1, STMP1, STOML2, SUMO3, SYNCRIP, SYNGR1, TAF9, TAGLN2, TALDO1, TBC1D10C, TBCA, THOC2, TIMM13, TKT, TLE5, TLN1, TMEM14B, TMEM14C, TMEM256, TMEM258, TMSB10, TMSB4X, TOMM22, TOMM7, TPT1, TRAF3IP3, TSC22D1, TSC22D3, TSTD1, TUBA1B, TUBB, TUBB4B, TUFM, TXN, TXNIP, TYMS, TYROBP, UBC, UBXN1, UCP2, UQCC2, UQCRC2, UQCRH, UQCRQ, UROD, UROS, VAMP2, VDAC3, VPS29, WDR83OS, WIPF1, XRCC5, YBX1, YBX3, YWHAE, YWHAH, YWHAQ, ZFP36, ZFP36L1

Column: mmc6.xlsx-CLP_Pro_Pre_B_cells-Unnamed_0
Caption: Table E5
Genes (751): AAK1, ABHD15, ABI1, ABRACL, ACAP1, ACP1, ACSM3, ACTG1, AEBP1, AFF3, AKR1A1, ALKBH7, ANKRD10, ANP32A, ANXA1, AP2M1, AP2S1, APBB1IP, APEX1, APRT, ARF1, ARF6, ARFGAP2, ARGLU1, ARHGDIB, ARID1B, ARID4B, ARID5B, ARL6IP1, ARL6IP5, ARPC1B, ARPC3, ARPP21, ATF4, ATM, ATP1B3, ATP5F1A, ATP5F1B, ATP5F1C, ATP5IF1, ATP5MC3, ATP5MF, ATP5MG, ATP5MJ, ATP5PB, ATP5PF, ATP5PO, ATP6V0E1, ATP6V1G1, ATXN10, B2M, BACH2, BAX, BBX, BCL11A, BCL7A, BIN2, BLNK, BPTF, BRD4, BRK1, BTF3, BTF3L4, BTG1, BTG2, BTK, BUB3, C11orf58, C1orf56, CALHM6, CALM1, CALM2, CALR, CAP1, CARHSP1, CAT, CBX3, CCDC112, CCDC12, CCDC69, CCL5, CCND3, CCNDBP1, CCNG2, CCNI, CCT2, CCT5, CCT6A, CCT7, CCT8, CD19, CD2, CD24, CD27, CD37, CD38, CD3D, CD3E, CD3G, CD44, CD47, CD48, CD52, CD69, CD7, CD72, CD74, CD79A, CD79B, CD81, CD9, CDC25B, CDC40, CDC42SE1, CDC42SE2, CDK13, CDK6, CDKN2D, CELF2, CFAP73, CHCHD2, CHCHD7, CHD9, CHLSN, CHMP1B, CHST12, CIAO2A, CIB1, CIRBP, CIRSR, CLEC2D, CLTA, CMTM7, CMTM8, CNOT7, CORO1A, COTL1, COX5A, COX6C, COX7A2L, COXFA4, CPNE1, CRIP1, CSDE1, CSNK2A1, CSNK2B, CSTB, CTCF, CTSD, CTSS, CTSW, CXCR4, CXXC5, CYB561A3, CYB5R4, CYBA, CYBC1, CYFIP2, DAZAP2, DBI, DBNL, DCK, DDAH2, DDX39A, DDX46, DDX54, DENR, DNAJC8, DUSP1, DUT, DYNLL1, EBF1, EEF1B2, EEF2, EID1, EIF1B, EIF2S2, EIF2S3, EIF3D, EIF3F, EIF3H, EIF3I, EIF3L, EIF3M, EIF4A3, EIF4E, EIF4G2, EIF4H, ELAVL1, ELOB, ELOC, EMP3, ENSA, EPC1, ERGIC1, ERGIC3, ERH, ERP29, ESD, EVI2B, EVL, EWSR1, EZR, FCER1G, FCRLA, FKBP1A, FLI1, FNBP1, FOS, FOXP1, FTH1, FTL, FUS, FXYD5, FYB1, GABARAPL2, GDI2, GIMAP4, GIMAP7, GLO1, GLRX, GLRX3, GLRX5, GLUL, GNAS, GNG5, GNG7, GPSM3, GRHPR, GSTP1, GTF2A2, GTF2I, GTF3A, H1-10, H1-2, H2AC6, H2AZ1, H2AZ2, H3-3A, H3-3B, H4C3, HADHA, HCK, HCST, HDAC2, HERPUD1, HLA-C, HLA-DMA, HLA-DMB, HLA-DPA1, HLA-DPB1, HLA-DQB1, HLA-DRA, HLA-DRB1, HLA-DRB5, HMCES, HMGA1, HMGB1, HMGB2, HMGN1, HMGN2, HMGN3, HNRNPA0, HNRNPA1, HNRNPA2B1, HNRNPA3, HNRNPC, HNRNPDL, HNRNPH3, HNRNPK, HNRNPM, HNRNPR, HPS4, HSD17B10, HSP90AA1, HSP90B1, HSPA8, ICAM3, ID2, IDH2, IDI1, IER2, IFITM1, IFITM2, IGBP1, IGLL1, IGLL5, IL2RG, IL32, IL7R, ILF2, INPP5D, IRAG2, IRF4, ISG20, ITGAE, ITGB2, ITM2B, ITM2C, JMJD1C, JUNB, KHDRBS1, KIF5B, KLF6, KLHDC3, KRT10, KTN1, LAMTOR4, LAMTOR5, LAPTM5, LAT2, LBR, LCK, LCP1, LDLRAD4, LEF1, LEPROTL1, LGALS1, LGALS9, LHPP, LIMD2, LITAF, LONP2, LSM2, LSM7, LSM8, LSP1, LTAP1, LTB, LUC7L3, LY6E, LYN, LYPLA1, LYZ, MACROH2A1, MAD2L2, MAF1, MAP1LC3B, MAP2K3, MARCHF7, MARCKSL1, MAT2A, MAT2B, MBD4, MBNL1, MCL1, MDH1, MDM4, MEF2C, MID1IP1, MIS18BP1, MLXIP, MME, MORF4L1, MORF4L2, MPST, MRFAP1, MRPL52, MRPS18C, MRPS26, MSI2, MSN, MT-ATP6, MT-CO1, MT-CO2, MT-CO3, MT-CYB, MT-ND2, MT-ND3, MT-ND4L, MT-ND5, MT2A, MTCH2, MTDH, MTF2, MTIF3, MTPN, MYB, MYL12A, MYL6B, MYO1F, MZB1, NAP1L1, NASP, NCKAP1L, NCOR1, NCOR2, NDUFA5, NDUFAF3, NDUFB2, NDUFB4, NDUFC2, NDUFS2, NDUFS3, NDUFS5, NDUFV2, NEIL1, NFKBIA, NGLY1, NIBAN3, NIPBL, NKG7, NKTR, NMI, NOL7, NONO, NOSIP, NPM1, NR3C1, NREP, NSMCE1, NSUN5, NUCKS1, NUCLEOLIN, NUDT5, NUTF2, OAZ1, OAZ2, OFD1, OLA1, ORAI2, OST4, OSTC, OXA1L, PABPC1, PAIP2, PAPOLA, PARK7, PARP1, PAX5, PCBP2, PCDH9, PCGF5, PCSK7, PDAP1, PDCD2, PDCD6, PDIA6, PDLIM1, PEBP1, PFDN2, PFDN5, PFN1, PHACTR1, PHB2, PHF14, PHF5A, PHIP, PIN1, PLAAT4, PLAC8, PLEKHA2, PNISR, PNN, PNRC1, PNRC2, POLR2G, POLR2J, POLR2L, POMP, POU2AF1, PPDPF, PPIA, PPM1G, PPM1K, PPP1CA, PPP1CC, PPP1R14A, PPP4C, PRDX1, PRDX3, PRKCB, PRMT2, PRPF38B, PRPF40A, PRRC2C, PSAP, PSMA1, PSMA2, PSMA4, PSMA5, PSMA7, PSMB1, PSMB6, PSMB7, PSMB8, PSMD4, PSMD8, PTMA, PTPRC, PTPRE, QRSL1, RAB11A, RAB5C, RAC2, RACK1, RAD21, RAD23B, RAG2, RALY, RAN, RANBP1, RAP1A, RBBP4, RBIS, RBM17, RBM3, RBM39, RBM6, RBM8A, RBMX, RCN2, RCSD1, REPIN1, REXO2, RGS10, RGS19, RHEB, RHOH, RNASEH2B, RNASEH2C, RNF13, RNF213, RNF7, RNGTT, ROCK1, RPA3, RPL12, RPL13, RPL14, RPL15, RPL21, RPL27A, RPL3, RPL30, RPL31, RPL32, RPL34, RPL35, RPL36, RPL36A, RPL36AL, RPL37A, RPL38, RPL39, RPL41, RPL8, RPLP1, RPLP2, RPS11, RPS12, RPS14, RPS15, RPS15A, RPS17, RPS18, RPS2, RPS20, RPS21, RPS25, RPS27, RPS29, RPS3, RRP7A, RSL24D1, RTF1, RTF2, RTRAF, RUBCNL, S100A10, S100A11, S100A4, S100A6, S100A8, S100A9, S1PR4, SAP18, SARAF, SAT1, SCAF11, SCAND1, SDHA, SELENOF, SELENOT, SELL, SEM1, SEPHS2, SEPTIN6, SEPTIN9, SERBP1, SF3B1, SF3B6, SFPQ, SH3BGRL, SH3BGRL3, SIVA1, SKP1, SLC25A3, SLC25A5, SLC25A6, SLC38A1, SLTM, SMAP1, SMARCA4, SMARCB1, SMC4, SMIM7, SNRNP70, SNRPB2, SNRPD3, SNRPE, SNRPG, SNRPN, SNX2, SOX4, SP110, SPCS2, SPI1, SPIB, SPINT2, SPPL2B, SPTBN1, SRGN, SRP14, SRP19, SRP72, SRP9, SRSF11, SRSF2, SRSF3, SRSF4, SRSF9, SSBP2, SSNA1, STIM2, STK17B, STK4, STMN1, STMP1, STOML2, STRAP, STRBP, STX7, SUB1, SUMO2, SUPT4H1, SYF2, SYK, SYPL1, SYVN1, TAF7, TAGLN2, TAP1, TAPBP, TAX1BP3, TBC1D1, TBCA, TCEA1, TCF3, TCF4, TCL1A, TCOF1, TCP1, TFDP2, THRAP3, TIFA, TIMM13, TKT, TLE4, TLE5, TMBIM6, TMCO1, TMEM106A, TMEM165, TMEM243, TMEM263, TMPO, TMSB4X, TNFAIP8, TOMM22, TOMM7, TOP1, TOP2B, TPM3, TPR, TRA2A, TRA2B, TRABD, TRAF3IP3, TRAM1, TRIM38, TRIM44, TRIR, TSC22D3, TSPAN13, TUBA1B, TUBB, TUFM, TXNIP, TXNL1, TYROBP, U2SURP, UBA52, UBB, UBE2A, UBE2D2, UBE2E1, UBE2E3, UBE2I, UBE2J1, UBE2V2, UBE3A, UBXN1, UCP2, UGP2, UQCR11, USP22, USP8, UXS1, VAMP8, VDAC1, VDAC2, VIM, VOPP1, VPREB1, VPREB3, VSIR, WASF1, WASF2, WIPF1, XRCC5, XRN2, YBX3, YPEL3, YPEL5, YTHDF2, YWHAE, YWHAH, YWHAQ, YWHAZ, ZC3H15, ZCCHC10, ZCCHC7, ZEB2, ZFP36, ZFP36L1, ZFP36L2, ZNF22, ZNF428, ZNF706, ZRANB2

Column: mmc6.xlsx-Plasma_cells-Unnamed_0
Caption: Table E5
Genes (712): AAK1, ABRACL, ACAP1, ACTB, ACTG1, ACTR2, ACTR3, ALG5, ANAPC16, ANKRD12, ANP32B, ANXA1, ANXA11, ANXA5, ANXA6, AP2M1, AP2S1, AP3S1, APRT, ARF1, ARF4, ARF6, ARGLU1, ARHGAP45, ARHGDIB, ARL6IP1, ARL6IP4, ARL6IP5, ARPC1B, ARPC2, ARPC3, ARPC4, ARPC5, ATM, ATP5F1B, ATP5F1C, ATP5F1D, ATP5F1E, ATP5IF1, ATP5MC2, ATP5MC3, ATP5ME, ATP5MF, ATP5MG, ATP5MJ, ATP5MK, ATP5PB, ATP5PO, ATP6AP2, ATP6V0E1, ATP6V1G1, B2M, B4GALT3, BBLN, BCAP31, BIN2, BLOC1S1, BRK1, BTF3, BTG1, BTG2, C11orf58, C12orf57, C19orf53, C1QBP, C1orf56, C9orf78, CALM1, CALM2, CALM3, CALR, CAP1, CAPZA1, CAPZB, CBX3, CCDC69, CCDC85B, CCL5, CCND3, CCNI, CCNL1, CD2, CD27, CD37, CD38, CD3D, CD3E, CD3G, CD44, CD47, CD48, CD52, CD53, CD59, CD7, CD74, CD79A, CD79B, CD9, CD99, CDC42, CDC42SE1, CDC42SE2, CELF2, CFL1, CHCHD2, CHID1, CHMP2A, CHPF, CHST12, CIB1, CIRBP, CLEC2D, CLINT1, CMPK1, CNBP, CNIH1, CNPY2, COMMD6, COPE, COPS6, COPS9, CORO1A, COTL1, COX4I1, COX5B, COX6A1, COX6B1, COX6C, COX7A2L, COX7B, COX7C, COX8A, COXFA4, CRELD2, CRIP1, CSDE1, CSNK2B, CSTB, CTSD, CTSS, CTSW, CXCR4, CYRIB, DAZAP2, DBI, DCPS, DDOST, DDT, DDX17, DDX18, DDX3X, DDX5, DDX6, DERL1, DERL3, DHRS7, DNAJB9, DNAJC8, DRAP1, DUSP1, DYNLRB1, EAF2, EDF1, EEF1A1, EEF1B2, EEF1D, EEF2, EID1, EIF1, EIF1AX, EIF2S3, EIF3D, EIF3E, EIF3F, EIF3G, EIF3H, EIF3K, EIF3L, EIF3M, EIF4A2, EIF4B, EIF5, EIF5A, EIF5B, ELF1, ELOB, EMP3, ENO1, ERGIC3, ERH, ERLEC1, EVI2B, EVL, FAM133B, FAU, FBL, FCER1G, FCRL5, FDX1, FIS1, FKBP11, FKBP1A, FKBP2, FKBP8, FOS, FOXP1, FTH1, FTL, FUS, FXYD5, FYB1, GABARAPL2, GAPDH, GDI2, GIMAP4, GIMAP7, GMFG, GMPPB, GNG5, GNG7, GPBP1, GPSM3, GRN, GSTK1, GTF3A, GYPC, H2AZ1, H2AZ2, H3-3A, H3-3B, HBB, HCLS1, HCST, HDLBP, HERPUD1, HEXB, HINT1, HLA-A, HLA-B, HLA-DPB1, HLA-DRA, HLA-E, HM13, HMGB1, HMGB2, HMGN1, HMGN2, HNRNPA0, HNRNPA1, HNRNPA2B1, HNRNPA3, HNRNPC, HNRNPDL, HNRNPF, HNRNPH1, HNRNPK, HNRNPM, HNRNPU, HSD17B11, HSP90AA1, HSP90AB1, HSP90B1, HSPA5, HSPA8, HSPB1, HSPE1, ID2, IDH2, IER2, IFITM1, IFITM2, IKZF1, IL2RG, IL32, IL7R, ISG20, ISOC2, ITGB2, ITM2B, ITM2C, JAK1, JCHAIN, JSRP1, JUNB, KDELR2, KLF6, KMT2E, KRTCAP2, LAMTOR1, LAMTOR4, LAMTOR5, LAPTM5, LCK, LCP1, LDHA, LDHB, LEPROTL1, LGALS1, LIMD2, LITAF, LMAN1, LMAN2, LRRFIP1, LSM7, LSP1, LTB, LUC7L3, LY6E, LYZ, MANEA, MANF, MBNL1, MCL1, MEAF6, MEF2C, MEI1, METTL9, MICOS10, MIF, MORF4L1, MPHOSPH8, MRPL40, MRPL57, MSN, MT-ATP6, MT-CO1, MT-CO2, MT-CO3, MT-CYB, MT-ND1, MT-ND2, MT-ND3, MT-ND4, MT-ND4L, MT-ND5, MT2A, MYDGF, MYL12A, MYL12B, MYL6, MYO1F, MZB1, MZT2B, N4BP2L2, NACA, NAP1L1, NCF1, NCOR2, NDUFA11, NDUFA13, NDUFA3, NDUFB1, NDUFB10, NDUFB11, NDUFB2, NDUFB9, NDUFS6, NEDD8, NFKBIA, NICOL1, NKG7, NOP10, NOP53, NOSIP, NPC2, NPM1, NUCB2, NUCLEOLIN, OAZ1, OCIAD1, OSTC, P4HB, PA2G4, PABPC1, PABPC4, PAIP2, PAPOLA, PARK7, PARP1, PCBP1, PCBP2, PCNP, PCSK7, PDIA4, PDIA6, PDXK, PET100, PFDN5, PFN1, PGAM1, PGK1, PIGT, PIM2, PKM, PLAAT4, PLAC8, PLPP5, PNISR, PNRC1, POLR2I, POLR2L, POMP, POU2AF1, PPDPF, PPIA, PPIB, PPP1CA, PPP1CB, PPP1CC, PPP1R2, PPP2R5C, PPP4C, PRDX4, PRDX5, PRELID1, PRMT2, PRPF38B, PRR13, PRRC2C, PSMA1, PSMA2, PSMA4, PSMA7, PSMB1, PSMB10, PSMB3, PSMB6, PSMB9, PSME1, PTGES3, PTMA, PTP4A2, PTPRC, PYURF, RAB1A, RAB2A, RAB30, RABAC1, RAC1, RAC2, RACK1, RAN, RAP1A, RAP1B, RBIS, RBM3, RBM39, RBMX, RBX1, RCSD1, RGS10, RHOA, RIPOR2, RNASET2, RNF213, RPL10, RPL10A, RPL11, RPL12, RPL13, RPL13A, RPL14, RPL15, RPL17, RPL18, RPL18A, RPL19, RPL21, RPL22, RPL23, RPL23A, RPL24, RPL26, RPL27, RPL27A, RPL28, RPL29, RPL3, RPL30, RPL31, RPL32, RPL34, RPL35, RPL35A, RPL36, RPL36A, RPL36AL, RPL37, RPL37A, RPL38, RPL39, RPL4, RPL41, RPL5, RPL6, RPL7, RPL7A, RPL8, RPL9, RPLP0, RPLP1, RPLP2, RPN1, RPN2, RPS10, RPS11, RPS12, RPS13, RPS14, RPS15, RPS15A, RPS16, RPS17, RPS18, RPS19, RPS2, RPS20, RPS21, RPS23, RPS24, RPS25, RPS26, RPS27, RPS27A, RPS27L, RPS28, RPS29, RPS3, RPS3A, RPS4X, RPS5, RPS6, RPS7, RPS8, RPS9, RPSA, RSL1D1, RSL24D1, RSRP1, S100A10, S100A11, S100A4, S100A6, S100A8, S100A9, SAP18, SARAF, SAT1, SCAF11, SCAND1, SDC1, SDF2L1, SDHC, SEC11A, SEC11C, SEC14L1, SEC61B, SEC61G, SEC62, SEL1L3, SELENOF, SELENOH, SELENOK, SELENOM, SELENOS, SELL, SEPTIN6, SEPTIN7, SEPTIN9, SERBP1, SERF2, SET, SF1, SF3B2, SF3B5, SF3B6, SH3BGRL, SH3BGRL3, SIVA1, SKP1, SLAMF7, SLC25A3, SLC25A5, SLC25A6, SLC35B1, SMIM26, SMIM7, SNRPB, SNRPB2, SNRPD2, SNRPE, SNRPN, SNX3, SOD1, SON, SPCS1, SPCS2, SPCS3, SRGN, SRM, SRP14, SRP9, SRPRB, SRRM1, SRSF2, SRSF3, SRSF5, SRSF7, SRSF9, SSBP1, SSR3, SSR4, SSU72, ST13, STK17B, STK4, STOML2, STUB1, SUB1, SUMO1, SUMO2, SURF1, SVIP, SYF2, TAF7, TAGLN2, TAX1BP1, TBC1D10C, TBC1D9, TBCA, TCEA1, TCF25, TENT5C, TERF2IP, TIMM13, TKT, TLE5, TMA7, TMBIM4, TMED10, TMED2, TMED9, TMEM123, TMEM208, TMEM243, TMEM258, TMEM59, TMSB10, TMSB4X, TNFAIP8, TNFRSF13B, TNFRSF17, TNRC6B, TOMM7, TPD52, TPM3, TPT1, TRA2B, TRAF3IP3, TRAM1, TRAPPC1, TRAPPC6A, TRIR, TSC22D3, TSLIG1, TSPO, TTC3, TUBA1B, TUBB, TXNDC11, TXNDC15, TXNIP, TYMP, TYROBP, UAP1, UBA52, UBB, UBC, UBE2D2, UBE2D3, UBE2I, UBE2J1, UBE2L3, UBE2N, UBL5, UBXN1, UCP2, UGP2, UQCR10, UQCR11, UQCRB, UQCRFS1, UXT, VAMP2, VAMP8, VAPA, VCP, VDAC2, VIM, VSIR, WIPF1, XBP1, YBX1, YWHAB, YWHAQ, YWHAZ, ZFP36, ZFP36L1, ZFP36L2, ZNF706, ZNHIT1
